Paper: PMC6328607 (part 1 of 15)
Gene lists read by software from the paper's tables and supplementary files (Rummagene). Names were converted to human gene symbols, whatever the organism studied; row order is not kept.

Column: 41467_2018_7987_MOESM5_ESM.xlsx-Gene-Sets-Unnamed_2
Caption: (Weighted), and Metric for ranking genes (t Test). Values represent the False Discovery Rate (-log**2**)  Supplementary Data 2
Genes (123): ABLIM1, APC, ALDH1A1, MARCHF7, ABI3BP, ANLN, FHL1, CCNB1, MYB, CCNA1, DEPP1, AGFG2, ABTB2, ARHGDIA, CRCT1, DAP, SPARCL1, ABLIM3, E2F6, ALB, ARHGAP6, IL5RA, ASPH, CTSH, ABCC8, AIM2, BUB1, NCEH1, ABCB10, BCL2, ABCC1, AXIN2, WNT1, ANXA3, ADAM28, ABCA7, TP63, ACTN1, ADCY7, AAAS, TERB1, ADAMTS1, ABCC3, ABI2, FGFR1, ZAP70, ABCA5, BMP1, ADM, ABHD2, COL11A1, SEPTIN5, ADAM10, ACTA1, APOE, APEX1, CPE, CYP1B1, BCL6, CCN2, IGFBP5, KLF5, AOC3, AURKA, CCND1, ACTR1A, ACVRL1, GLI1, AHR, ACTA2, ADRM1, ABCD3, CCDC152, ABCB1, ADAMDEC1, ABCA1, APOBEC3B, MAP3K1, ACAA2, ALDH4A1, ELP4, FST, CDCA3, CEBPE, ACOX1, CREBBP, BABAM1, AHRR, ACCS, COL1A1, CDH1, MARCHF6, IFIT3, BCL3, ANGPTL3, ALOX5, SLC25A20, FANCD2OS, NAALADL2, ACP5, A2M, AIMP2, COL8A1, ADAM12, SEPTIN4, MPPED2, ABCE1, ACOT7, ACP3, ACACB, AKAP12, ACTC1, CDKN1A, ABCG1, BCL2L1, BRAF, APP, ATCAY, STAT1, MARCHF3, ABCC10, CCL1, ADAM17

Column: 41467_2018_7987_MOESM5_ESM.xlsx-Gene-Sets-Unnamed_3
Caption: (Weighted), and Metric for ranking genes (t Test). Values represent the False Discovery Rate (-log**2**)  Supplementary Data 2
Genes (137): AQP1, APOBEC3B, ABCA1, AASS, ADCY2, ARL5A, COL11A1, ABCC3, ABCC1, CDC20, ADAM19, BDH2, CAMKK2, ALDH4A1, SEPTIN11, C1orf198, ALPP, ADAM10, CITED2, ABCF2, SERPINE1, COPS5, ADRB2, ACP5, ACTA2, AURKB, TPI1, ADH1C, PTCH1, AEBP1, ARHGAP22, APCDD1, KAT2A, ARHGAP4, BIRC5, ANGPT1, ABL2, ADAM8, ABHD8, ITGB3, MARCHF4, COL8A1, ALKBH7, AXIN2, CDK20, ACSL4, CCL11, CASP10, BASP1, ARID5B, HES5, ADAMTS2, LUZP4, APOA1, CDC27, FOXD1, ALCAM, LAMP2, RGS16, THBS2, COL8A2, DKK3, ADAMTS5, CTSB, CXCL1, AMOTL2, DUSP1, ACER3, PGR, PLAAT4, PDZK1, SPC25, C4A, ANXA6, ABCE1, BMP1, DNM1, APH1A, ZFYVE9, ANGPTL4, ADAMTS1, FUCA1, COL3A1, ACTG2, LHX9, BIRC3, ADAMTSL5, CENPL, ACSM1, ADRA2A, ETS1, ACAT2, SEPTIN7, CSRP1, POSTN, ACTC1, APC2, ALDH1A1, IRF7, AP2B1, ADM, ABAT, TEX30, ASS1, ARL4A, ACSBG1, ABCB1, CD36, LCK, ACSL1, A2M, SEPTIN5, CAPN2, PKMYT1, CTSZ, APOD, ATF4, ADSL, ABCC10, RPS16, STAT2, CD69, ASNS, ACLY, ADAMDEC1, ALOX5AP, ACADM, ANXA2, ALDH2, CABCOCO1, ACVR1, AAAS, DDR1, AKR1B1, AMOT, AXIN1, CCR3

Column: 41467_2018_7987_MOESM5_ESM.xlsx-Gene-Sets-Unnamed_4
Caption: (Weighted), and Metric for ranking genes (t Test). Values represent the False Discovery Rate (-log**2**)  Supplementary Data 2
Genes (132): CIRSR, ADAMTS5, HEYL, CDH13, ASPM, FZD4, ACOT7, BET1, C2, AACS, CD3D, BNIP3L, ADRB2, CACNA1H, AMOTL2, ABCC4, RGS16, ANKRD1, NUF2, AP1G1, PRXL2A, ATP5PF, ACAA2, BIRC5, SLAMF6, FAM53C, DKK3, BTRC, ACSS2, SFRP4, ADORA2B, ANLN, B2M, ADAMTS6, CCND3, AMN, IFNA1, TNFRSF1A, CDS1, EFEMP2, CDKN3, CEP152, SEPTIN8, BCHE, ARL6IP5, PRRC2A, ADRB1, CCL2, ASF1B, BMF, BBC3, CD86, INPP4B, AASS, ADAM9, ABCB4, ACTB, ADAMTS2, ACSM3, USP18, BDNF, SMC1A, APH1A, ASH1L, ETNPPL, AFAP1L1, CDO1, ADAMTS15, BRCA2, ALDOA, ALDH3A2, ABCG2, PGR, ASS1, ACTN4, NREP, ADSS2, OR2C1, AURKA, ALDH3A1, APH1B, BMP4, CREB1, GASK1B, ADAM15, AXL, CEBPA, AXIN2, CCL16, ELF5, SPP1, SKA1, ANXA8L1, ATP6V1B1, ABCA2, ADCK2, CHUK, COL1A2, ACTN1, AQP1, AMPD3, AXIN1, ACSL5, SOX9, CDC42, CCDC3, ADH1B, A2M, C1R, AEBP1, KAT2B, ABHD2, ANGPTL2, HEXA, FGF7, MTSS2, ABCC3, VCAN, ABCA8, CRCT1, FOS, CSTF1, ACIN1, ADCY9, ADAM12, HSP90B1, MEOX1, CCND1, EGR1, GSTA4, ABCB1, ADH6

Column: 41467_2018_7987_MOESM5_ESM.xlsx-Gene-Sets-Unnamed_5
Caption: (Weighted), and Metric for ranking genes (t Test). Values represent the False Discovery Rate (-log**2**)  Supplementary Data 2
Genes (138): ARID4B, AEBP1, ADAM8, BCL2A1, A2M, HTRA1, CXCR2, MAML1, C1S, BIRC3, ACOT9, CALCOCO1, AP1G1, LHX9, GPAT4, CREBBP, CXCL14, DLL1, ADCY7, ACTB, CD24, ACADL, BBC3, ACER3, ACTA1, PKP2, AFMID, ACSL5, ANGPTL2, AURKA, ASPN, ASAP1, BUB1, FGF9, ABCC2, IFNAR1, ADA, SNAP25, BCL6, BMP4, ABL1, ARIH1, DTX1, MTSS2, MYC, AFAP1L2, ANXA9, ID2, TAP1, DTL, DPPA5, ATF3, ELP1, FBLN1, CLIP1, AMD1, CANX, ANLN, LUM, BCL2, AGTR1, CXCL1, ACSL3, ABHD4, CCL13, SHCBP1, CCND1, CORO1A, AQP3, CLDN2, ATXN1, BRD2, EFEMP2, ABCA8, ADK, ATXN2, BGN, ADAMTS1, CFLAR, F11R, CCL3, ADH1A, AXIN2, SLC26A2, CAPN6, ACSBG1, MMP7, EDNRB, EXT1, COL27A1, CDH5, AIF1, DHRS11, CILP, USP18, AHSA1, FLNA, AURKB, ADAM23, DCN, CCL17, GDF10, DKK3, ACSL1, MYO1D, CHST3, ABCC5, ARHGEF1, EPHX4, ERO1A, ADM, IL18RAP, AMIGO2, ADORA2B, ADORA1, ANXA3, BTG2, CDK1, CSNK1A1, CNTN1, CSF2RA, CD3E, EDN1, ATRX, ADRB2, CENPA, IL1B, AKAP7, ABCA1, INHBA, MGST3, CENPW, BDNF, GABRB1, VCAN, FBN1, APOC1, ADAMTS7

Column: 41467_2018_7987_MOESM5_ESM.xlsx-Gene-Sets-Unnamed_6
Caption: (Weighted), and Metric for ranking genes (t Test). Values represent the False Discovery Rate (-log**2**)  Supplementary Data 2
Genes (133): ARHGAP29, ADAMTS2, SMOC2, CREBBP, CSF3, DKK3, ADCY6, ACSL5, ADSS1, ACTB, ANXA1, IGFBP7, CRH, CP, ASPH, IL5RA, BIRC5, COL1A1, CR2, AGTR2, CTNNB1, BOD1L1, ACADM, KRT23, FST, IL32, IFNAR2, FAM13A, GJA1, FLI1, ADAMTS9, RTP4, CDH23, B3GALT2, TLL1, ANKRD10, CCNI, AEBP1, ANLN, C3, DCAF8, AXIN2, ADAM9, APLNR, CCL19, DNM3, AKAP12, CD3G, AXL, ALDH1A3, ALG12, CNTN1, CRMP1, TEK, DCN, CDS1, BMP2, ABCC9, CDK2, ABCC3, GABARAPL1, CTBP1, ALDOB, ADCY3, AIF1L, ATF2, MAML2, CDC25B, AIF1, BIRC3, BCL2L11, CCNA2, COL3A1, IKBKB, MAML1, A2M, ANGPT1, ARID5B, AREG, ANKRD35, MT2A, ABCA8, COL18A1, ACTN1, ALCAM, BGN, ACTN3, JUNB, PTPRZ1, ACTA2, CROT, CKS2, LBP, DLL4, EP300, CD247, CCN2, ADSL, ABCB4, DTX1, AKR1B10, ZNF423, AKAP5, SRP19, CCL7, CDC42EP3, CA6, FOXM1, AHNAK, PSEN1, ACAN, ABI3BP, ANGPTL4, BNC1, LAMB1, BTRC, FLNA, CABLES1, EPCAM, AKR1C2, DDIT3, CALCOCO1, CXCL3, KIT, CPE, ADAM12, BTG1, ASH1L, ATM, CCL14, C1QTNF3, APOE, GDF10

Column: 41467_2018_7987_MOESM5_ESM.xlsx-Gene-Sets-Unnamed_7
Caption: (Weighted), and Metric for ranking genes (t Test). Values represent the False Discovery Rate (-log**2**)  Supplementary Data 2
Genes (138): PIK3R1, ALDH1A2, MAP4K2, ANGPTL2, CSNK1A1, CABCOCO1, CUL1, C1R, DHRS7, ABCB5, ATRX, EPO, ABCC9, CDC42BPA, AMIGO2, ARHGAP15, COL8A1, ACTG1, AKR1B10, BNIP3, CCN1, GPX1, CAV3, CTBP2, ABHD2, CCDC80, GDF5, EGF, CCK, ARHGAP12, TAGLN, ALOX5AP, ALDH3B1, ANXA3, AHNAK, C1S, ALB, CREB1, BUB1, AKAP12, CCL11, CSRNP1, GSTM3, KLF4, A2M, BMP4, FERMT1, PTGIS, KRT14, FBLN5, CTSB, CCL15, ACTA2, CCNB1, AGPAT2, ABRACL, DEPP1, HEMGN, CYP46A1, HSP90B1, MAML3, ADAM19, ABCC4, CDKN2D, TLE5, PXYLP1, ASNS, BICC1, SPRR1A, ANK3, ADARB1, CA12, IL18RAP, COL4A2, ACYP1, KDM7A, BAG3, CBX1, ANKEF1, SUGCT, SFRP2, CDKN1C, OR5T2, DIAPH3, G0S2, GYS1, CPE, ASAP1, LONRF2, AOX1, ACADS, CACYBP, CALD1, CCND1, ATP6V1B1, CDC16, CLDN1, CYSLTR1, CCN2, GALNT1, ICAM1, COL11A1, IFNB1, ABHD5, FURIN, DLGAP5, AR, CCL22, P2RY2, CSF1R, NCKIPSD, LETMD1, RTP4, COL3A1, COL18A1, MGST3, IKBKG, ACTA1, ADAMTSL4, AEBP1, CD48, CYP1B1, CENPN, ESR1, MAML2, CXCL10, SORCS2, ELL2, ARHGAP1, TIMP3, ANGPTL4, LIPA, C3, JAG1, COL7A1, CCL2, ETNPPL, CD247

Column: 41467_2018_7987_MOESM5_ESM.xlsx-Gene-Sets-Unnamed_8
Caption: (Weighted), and Metric for ranking genes (t Test). Values represent the False Discovery Rate (-log**2**)  Supplementary Data 2
Genes (144): ECH1, AREG, DVL2, MAMLD1, APBB1IP, CCL2, CD52, FGF9, NME2, APOE, CAT, LY96, ANP32A, MTSS2, COL5A2, ALDH3A2, KLF9, BAK1, ACTN1, CFB, CCL16, IKZF4, CASP1, ZNF571, JAG1, C1R, AKR1C1, CD44, PDE1A, ENG, BGN, CISH, ANXA8, ACAT2, CCND1, DLL1, AMPD1, ABCB1, CSNK1D, AGTR2, CCN1, BIRC5, SQSTM1, CALCR, CD19, ANG, AXL, NXPE3, BTAF1, ADH1A, ARRB2, APOD, GYPC, ACTC1, SPON2, COL4A1, CDK4, CTSD, AIF1, PA2G4, LIPA, URB1, EPSTI1, KLHL24, CCL15, ACADSB, ADAMTS1, HILPDA, GADD45A, CALD1, AHI1, CD34, CINP, ABHD2, TNFAIP3, ALDH1A2, CREM, CBX1, CCNB2, ELMO1, CTSK, SFRP4, EPHX4, DAB2, GPRC5A, GABARAPL1, APC2, GAS2L3, DNAJB1, APLP2, CAMK2A, CKM, CPEB2, ARHGAP5, COL3A1, LOX, CD4, GSK3B, MAML3, MLC1, CDH11, ARHGAP24, ACTA2, PTPN5, TLL1, CYSLTR2, BUB1B, CCL7, CCDC71, ARG2, ANGPTL4, ALDOC, AGPAT4, ANTXR1, MMP7, RGS2, BNIP3L, MAP3K14, BSG, CENPA, CENPO, IRF9, THBS2, ACTG2, CHD1, ACTR3, FOXM1, ACER3, DLL4, AK3, AMPD3, E2F3, F2R, SPRR1A, CASP4, B2M, KRTCAP3, LAMB1, ALDH1A1, ALDH1B1, EREG, C3, B3GNT2, HIF1A

Column: 41467_2018_7987_MOESM5_ESM.xlsx-Gene-Sets-Unnamed_9
Caption: (Weighted), and Metric for ranking genes (t Test). Values represent the False Discovery Rate (-log**2**)  Supplementary Data 2
Genes (142): CCL2, VGLL2, KIF15, ACTG2, H2AZ1, CDC20, CCND2, CD8A, TAP1, ABLIM3, FPGT, ACAT2, ID2, RTP4, CDSN, CAVIN2, DCBLD2, EFNB2, CCL1, AKT1S1, ASNS, NCSTN, ALOX15, BCL3, CABCOCO1, INAVA, PNISR, NNMT, CDKN2A, NFKB1, ADA, COL3A1, AKR1B1, CCNF, HAS2, THBS2, B2M, APOBEC3B, ADAM8, FLRT2, PALM2AKAP2, JAK1, HSP90AA1, CTSL, BICC1, BUB3, CYBB, EN1, ZFP36L2, ARHGEF9, AP1S2, GBE1, COPS8, APLN, BMP2, CCT5, ALG3, BTG2, ARHGAP25, CCL17, CDH1, CFH, BBX, MGP, AMPH, CAPG, HGF, GTF3C3, CCNE1, COL4A2, CDK5, APOA1, CAMK2B, LURAP1L, ANKRD1, ADM, LIPA, MELTF, ACTL6A, ACOT7, LDHA, CDH11, ERRFI1, CDC6, DLL3, ALK, JAG2, PCNA, VPS13B, CCL8, GNG12, LOX, SFRP4, ARHGAP1, ASPN, CDKN2D, CTSZ, GREM1, AR, COL8A1, CA9, DAXX, CD59, ACADVL, CCN2, PTPN5, EP300, EPHX1, C1S, PPP2CA, CST3, ALG13, CSNK2A1, FMN2, EDN1, PDGFRA, CDX1, HDAC1, CCL11, ISG15, CCL4, ENPP3, LETM2, BCL2, FYN, MAN2B2, AREG, COL11A1, CITED2, MUC5AC, NOTCH1, MOXD1, ARG2, NFIL3, PDCL, ALOX5AP, OGDHL, TNFRSF1B, LRP1, APLP1, AKT3, DKK1

Column: 41467_2018_7987_MOESM5_ESM.xlsx-Gene-Sets-Unnamed_10
Caption: (Weighted), and Metric for ranking genes (t Test). Values represent the False Discovery Rate (-log**2**)  Supplementary Data 2
Genes (144): CDX1, CDH6, DHFR, ACSL1, C1orf74, MYLK, F3, ADAM19, PPP2CB, PCLAF, FST, COL8A2, ACSBG1, DIRAS3, N4BP2L1, APOC1, CCL13, CXCL14, ALDOA, FKBP1A, HERC4, AKR7A3, CTSF, BUB1B, ACOT7, SQOR, BIRC5, CDO1, TAP1, MKI67, AMIGO2, BMP2, MMP9, CXCL1, WNT2, CCNB1, BCL2A1, DLL4, CCNA1, CXCL2, CALCOCO1, FAM216A, AXL, PHACTR2, GPNMB, FABP1, ASS1, CCL5, CDKN2C, CALCRL, ANKRD1, CCL18, NFKBIA, FCER2, FCER1A, CDC20, PGM3, COL5A2, COL3A1, FAM110C, ANKRD11, COL11A1, CAMK2D, FZD9, MATN2, CD34, PERP, COL1A2, ANXA1, FRY, BMAL2, NPC1, CYP1A1, CCNF, AFG3L2, HMGCR, AMN1, COL10A1, HLA-DRA, TNFAIP3, FIBIN, CCDC88A, ACACA, COL12A1, MUC5B, TEK, BTK, IFI27, LUM, CP, ARG1, SLA2, EPHA2, ARPC5L, ANLN, ASPN, JUN, ANAPC1, CXCL10, CTBP1, ACSF3, ADD2, ANXA2, TYK2, CDC25C, BMP4, ESCO1, AADAT, CNIH4, DCK, AKT1, IKZF4, TCF4, LOX, CCN1, GATA3, HSD17B11, VCAN, DKK3, C1orf115, APP, MYLIP, CDK6, NOTCH2, CCL20, ITGBL1, NOTCH1, DYNC1H1, CD68, CDX4, AKAP12, DUSP5, APOL2, CDCA4, ACTN1, HEYL, ADAMTS5, ANGPTL2, ARHGEF2, CALML5, NCSTN, CXCL12, GPR161, ECM1

Column: 41467_2018_7987_MOESM5_ESM.xlsx-Gene-Sets-Unnamed_11
Caption: (Weighted), and Metric for ranking genes (t Test). Values represent the False Discovery Rate (-log**2**)  Supplementary Data 2
Genes (144): MFGE8, CCL2, LMNB1, DIAPH3, NOTCH1, NPC2, SERPINA1, ID3, RUBCNL, B3GALNT1, CITED2, ARPC1B, CAVIN2, KLF2, E2F3, FAM120A, AKR1C3, FAS, EPHA4, ACACB, ADORA2B, CSF1, EDNRA, BOK, MCAM, CSTF3, HSP90AA1, CD9, GZMA, COL6A3, BLNK, GGH, ECT2, BMPR2, MXI1, HES1, GPR149, ASF1B, COL1A1, C1QL4, MAN2B2, ARL11, RND2, RELA, IRX3, ACTN4, VGLL2, APOC2, CCL19, COL2A1, IFI27, CDKN1A, IFIH1, AMY1A, IL6, H1-5, FOSL1, AQP3, ARL4C, ALOX5AP, CDK2, CENPF, CIT, COL18A1, BASP1, DCN, LXN, ALDH5A1, CCN1, GNAQ, ANXA3, ARL5C, DUSP6, CDC6, EGR3, NOTCH3, ANGEL2, TNFRSF4, SEMA5A, PSEN1, OGN, ARG1, ANKRD52, MREG, CDC20, AKAP13, ADD3, BOC, DPYSL2, MMP7, ETS2, CDK1, FBLN5, DTX1, ARC, CDX4, NOCT, ETV4, CXCR4, TAP2, STUM, CASP12, CLDN1, KRT4, F2RL2, CCN5, AKAP12, ARHGAP22, AK2, EPHX1, CXCL2, CTHRC1, MN1, DKK1, H2AZ1, CDH15, ADAMTS1, MYL6, COL1A2, IL1B, FOS, ABCC3, ATF5, ITGAV, FABP4, GOT1, CAMK2G, ECM1, COL16A1, CLK1, ING1, ALDH1A1, CCNA2, EFEMP2, LDHA, ACSL3, CTNNB1, PPP2R1A, ANTXR1, NAXE, CCR1, ATXN3L, PAK2, ATP2B1

Column: 41467_2018_7987_MOESM5_ESM.xlsx-Gene-Sets-Unnamed_12
Caption: (Weighted), and Metric for ranking genes (t Test). Values represent the False Discovery Rate (-log**2**)  Supplementary Data 2
Genes (143): ALDH1A1, INMT, IRF9, BHLHE40, CBX3, ANKRD36, CD14, ATRX, ACOX2, EGR2, TNFAIP3, MSX2, B3GNT5, FAM110C, BCL11A, CALCR, BGN, EMP3, HMMR, HES5, DTL, FRY, ATRNL1, NOS3, CTSB, CXCL12, LOX, ARL4D, PPP2R1B, DTX2, PPP1R3C, ARID3A, HSPA1A, ISM1, APOE, ARHGAP6, IL3RA, ASS1, STMN1, LHFPL6, CA2, COL3A1, CORO1C, CDH2, ARHGAP8, NUPR1, COL1A2, COMP, DCN, ITPR1, AMOT, ABCC4, ARHGEF18, FOXH1, CDKN1A, CFD, CCNB1, IFIT2, C1orf54, ANXA1, EFEMP2, CP, CEP78, CLDN1, ASPM, C1R, ANKH, RAMP1, GZMB, HK2, EPB41L3, EPHA2, BMAL2, ERRFI1, PDK2, OAZ1, DKK1, GJA5, CDH11, CCL20, KDM1B, BPTF, NOTCH2, ADAM12, CACNA2D1, AKAP12, CXCL14, DUSP1, ANGPTL4, DUSP22, LURAP1L, CDC6, DOCK5, INHBA, SLC38A1, ARHGAP25, ADSS1, FIBIN, FHDC1, DVL1, HDAC1, COL4A3, LUC7L3, FHOD3, ACSL6, FASN, CEBPD, KCNE4, MT1A, EMILIN1, CXCL3, LATS2, ADAMTS9, ERCC5, GAST, ADRA1B, LAMB2, COL5A1, GPD2, CCL2, CDC20, PTPRC, CCND1, PALM2AKAP2, MMP9, IL33R, NDRG1, TAP2, PSEN2, FRZB, PTP4A1, ARG2, CDKN3, PCOLCE, ACSL4, NOTCH4, OGN, HMGA2, ASL, EDNRA, HAS2, ASAP2, SLC8A1

Column: 41467_2018_7987_MOESM5_ESM.xlsx-Gene-Sets-Unnamed_13
Caption: (Weighted), and Metric for ranking genes (t Test). Values represent the False Discovery Rate (-log**2**)  Supplementary Data 2
Genes (139): CD40LG, LEAP2, EMILIN2, RTL6, ANK3, AKT3, CCNB2, OGN, ISG15, DCP1B, CALCR, GIMAP5, GPR137B, FEZ2, CXCL8, RELB, CAD, B4GALT1, EMILIN1, EREG, OR5M8, NOTCH3, NUAK1, EXT1, BMAL1, ADM, ACSL5, NGEF, BIRC3, FMNL2, EBF4, DPYSL3, NCOA3, ALDH1L2, KIF14, ADAMTS3, MLXIPL, CFH, CHI3L1, FHL1, P4HB, CCL4, MAGED1, CPQ, PCF11, PCMTD1, ARID5A, ARPC5, ABCE1, C6orf141, CCL20, DHRS1, FHOD3, RBPJ, DTX3, BAK1, DTL, CALM1, SLC38A2, ANXA4, IFIT3, SGK1, MFRP, ASNS, IL13, CTSC, DLX5, FCGRT, P4HA2, ITGA6, AP1S2, COL5A2, ASPN, CDC7, ACKR3, GCKR, FRAT1, IRX3, ID3, CTLA4, TRA, CRYAB, ANKRD36B, ADRA1D, CD40, TK1, EDA, HMGB2, CXCL5, IFITM1, GPR149, ABCB4, ATL3, ACTN1, CENPA, LRP1, CCL3, C1S, HEG1, ITGB2, ANK1, HOXA7, EDN1, SPIDR, MREG, OLFML3, ALDH1A3, JADE1, B3GLCT, GSTA4, MED31, DUSP6, ATRX, HEY1, ARHGEF7, PSENEN, ANTXR1, C3AR1, ARHGAP15, APH1A, EFNB2, PLAU, FST, ATP2B2, ACSF2, COL3A1, OLFM2, EGR1, FOS, BAMBI, ADAMTSL4, ARID5B, PPP2R5A, COL6A2, CKLF, CCND2, CRIM1, CDK6, ZNF469

Column: 41467_2018_7987_MOESM5_ESM.xlsx-Gene-Sets-Unnamed_14
Caption: (Weighted), and Metric for ranking genes (t Test). Values represent the False Discovery Rate (-log**2**)  Supplementary Data 2
Genes (141): FZD7, NR1D2, CD40LG, VEGFA, GTF3C5, FASTK, AURKB, NRM, EBF1, RPL17, PITPNC1, ASS1, CASP10, NDN, KIAA1217, TRB, CCBE1, SPON1, SHROOM1, C1R, SLFN14, ALDH2, CTSE, COL4A2, MCM3, CHST10, FHDC1, FLNA, ALPK2, PCOLCE, CKS2, FN1, PHB2, ACTN1, FABP5, CCND2, ADORA2B, C3, ALKAL1, BNIP3, ARL6IP1, DTX3L, DOCK5, DUSP6, ANKH, COL5A3, FHL1, CAV1, SULF1, DMTF1, APLP1, GZMA, HOXB5, AURKA, VLDLR, RGCC, ABCB4, LHFPL6, HEY2, TIMP1, CD34, BBS2, COL6A1, CCL5, ZDHHC15, BMAL2, CENPM, SNW1, CASP1, PPP2R5B, ITGA6, ETV1, KLF2, EFEMP1, CRYBA4, F2R, FDPS, ARFGAP1, CELF4, ANXA5, ABCF2, CPQ, ACSL6, PLK1, OLFML3, CCN1, B3GNT5, ACTR2, LUM, EGLN1, CCL21, GLRB, HTRA1, ANKRD50, ELN, LANCL3, NPR3, KIT, EMILIN2, BLK, GPX3, ANXA4, TMPO, COL5A1, IL22, C5orf24, ARHGAP18, FZD1, B4GALT1, IL33R, ANGPTL2, CCN2, F3, NOTCH4, CENPE, AHR, GLI3, HRAS, CCND3, NDRG1, ESM1, CD44, COL13A1, RGS16, EXT1, IL6, EDN1, CYP2C18, FOXH1, CBLB, ARL4C, CDKN2C, COPS6, RTP4, B3GNT2, PFKP, ACSL1, ACOT7, ROBO2, ADH1B, NSMAF

Column: 41467_2018_7987_MOESM5_ESM.xlsx-Gene-Sets-Unnamed_15
Caption: (Weighted), and Metric for ranking genes (t Test). Values represent the False Discovery Rate (-log**2**)  Supplementary Data 2
Genes (139): ARHGAP12, CER1, F3, MFAP4, NECTIN2, HEYL, MMP9, COL6A3, EGR1, OR5M8, CDK18, H1-6, EGLN3, FLNA, CSF1, COL5A2, IL5RA, DCBLD2, ABCB5, CTSF, ARRB2, APLP2, DDX39A, ABCG2, SLC24A3, BMPR1B, KLF10, COL16A1, SPRR2F, CPXM2, AMIGO2, FYN, CENPF, CCL2, TSKU, B3GNT3, CCN1, CAV2, KIF23, AURKB, CCL22, F2RL1, COTL1, BCHE, MATK, FNDC3A, SFRP2, PDGFRA, ATP10D, MCOLN1, CCNH, EXT1, LMNA, MKI67, FGF2, ASPN, ARHGAP22, ECT2, APPBP2, CCL7, CDC20, IGFBP4, ATIC, EFNB1, POU4F3, ITGB7, RASL11B, C1S, RPL27A, COL5A1, GREB1, CD58, BCL6, CHKB, ENC1, PDIA3, GABBR1, SERPING1, GADD45G, DKK1, BASP1, MCM7, CKMT2, HOXD4, LURAP1L, COL8A2, PGK1, GSK3B, PATJ, PTHLH, FLNB, ATXN1, PM20D2, SRPX2, CDH1, GPI, JUNB, FN1, PSEN1, TRAF3, DTX4, ACTR2, BAG2, CENPV, ATF3, ARHGAP8, ALPK2, COL6A2, PCOLCE, ANTXR1, COL7A1, CTHRC1, ACSL4, ADORA2B, AP2S1, HOXA10, CHEK1, PPP2R5C, C8orf44-SGK3, MGP, CES1, BCL2A1, CENPQ, MAML3, SNCA, IFNG, TYMS, FCER2, ANXA6, TSPAN13, AIF1, VHL, EBF3, IGF2, LIFR, CHST2, GLYAT, CCND3, AHCY

Column: 41467_2018_7987_MOESM5_ESM.xlsx-Gene-Sets-Unnamed_16
Caption: (Weighted), and Metric for ranking genes (t Test). Values represent the False Discovery Rate (-log**2**)  Supplementary Data 2
Genes (133): AOC3, FGFR2, ACYP1, COL6A3, CAP1, PENK, FOS, CCL3, CADM3, FGF18, COX7A1, CCL8, MFAP5, ADAMTS3, KLHL20, MYH10, CCR1, HIF1A, ESM1, ENO1, SLC2A1, AQP1, SKA3, PSEN2, ABHD10, AXL, BDKRB2, PPP2R5D, DAB2, FHL2, PMP22, LURAP1L, TXNIP, CPT1A, GJA1, CHD8, BAG3, ITGA8, CPQ, AMIGO2, CD55, EHMT1, SLC40A1, KLF10, CLDN18, HDAC1, ARHGDIB, CENPU, GSTA2, DCLK1, MCL1, EGFR, FAM174B, SFRP2, CTSH, ANKRD29, BSPRY, COPZ2, COL6A1, COL5A2, MALL, GPI, CCL23, DHFR, BTK, ATP2B4, IGFBP4, PHLDA3, AKT3, DLL1, ETV5, B3GALT2, VCAN, COL8A1, CKS2, BFSP1, INHBA, CSN3, CCNE1, RBP1, BBX, IRF7, HSPA5, PLAAT1, PRKAB2, LRRC20, CDH19, CCL5, NPM1, MYCL, BCL2L11, JUNB, ABCB5, APOOL, CD69, ARID5B, FZD1, FASN, PIK3C2B, GATM, AMOTL2, DBNDD1, AFAP1L2, CTPS1, CDKN3, KLK8, CA12, TMEM86A, BOK, APOBEC3B, PRCP, TGFA, FZD2, UBE2S, PGK1, TRAF6, B4GALT6, GPC6, C3, PRB1, CCNC, PTGER4, GAS7, DVL1, AZGP1, FMOD, ADAM15, BCL2, COL4A3, FN1, AIMP2, ATRX, RGS16

Column: 41467_2018_7987_MOESM5_ESM.xlsx-Gene-Sets-Unnamed_17
Caption: (Weighted), and Metric for ranking genes (t Test). Values represent the False Discovery Rate (-log**2**)  Supplementary Data 2
Genes (128): CTSO, BMP2, EXTL2, DCLK1, BBX, EN1, EDA, BHLHE41, CRIM1, LCN2, FBXO32, FLT1, SVEP1, MMP19, ADAMTS1, AGT, CHRM3, RAB9B, EPRS1, OLR1, FERMT2, SERPINB7, BTG4, ADAM9, NDRG1, DIAPH3, BDNF, CCL24, CTNNA1, GJA1, CYP4X1, QSOX1, C4A, DKK1, CD83, IL2, FOS, PLXDC1, CHI3L1, PSENEN, MAPT, GTF2I, ISG20, APBB1IP, IFI27, FOSL2, ANKRD1, ITGB6, COL11A1, CCL5, CCND1, BIRC5, PROS1, ETV1, DVL2, CCN2, ABHD2, BGN, ATL2, PSMA1, KMT2E, FLNC, ADGRB2, TGFB1, RNASE4, GREM1, CENPA, BMAL1, PTPRQ, CLEC2B, ALDH3A1, B2M, LBP, CDC25C, COMP, IFIT1, CD24, CDH19, NFATC1, LEF1, AP3S1, ITGBL1, KLKB1, ALCAM, DDAH1, ARHGEF1, ARHGAP18, PMM1, MAGI1, ABCB6, GAP43, CCDC102B, SMC3, VCAN, DHFR, SEC62, KLF5, BCS1L, SNRPA1, DCK, CCNE2, LIF, COL6A2, COL10A1, GADD45G, COL6A1, PRRX2, ATXN7, HASPIN, ANGPTL2, CTSZ, CCRL2, CAPN2, HSPA5, HIBADH, XRCC1, MYLK, LANCL3, PCDH20, MYBL1, IGFBP5, GPRC5A, BTG2, CYP1A2, IRGM, CPT1B, GABBR2, ARF5

Column: 41467_2018_7987_MOESM5_ESM.xlsx-Gene-Sets-Unnamed_18
Caption: (Weighted), and Metric for ranking genes (t Test). Values represent the False Discovery Rate (-log**2**)  Supplementary Data 2
Genes (127): CCND2, GRPR, PSMA2, EDN1, TNF, CXCL5, LMO7, CPT2, LGALS3BP, BCL2A1, BCL2L11, CYP3A4, ATF7IP, APLP2, CHP2, MYBL2, TNFAIP6, GAS6, DVL3, MAP3K7, NDRG4, MYBL1, DLGAP5, LATS2, CCNH, ANKRD2, COL6A2, NNMT, DNMT1, DKC1, HERPUD1, COL8A1, HLA-DMB, BLNK, MIF, MRAS, CDH17, IL24, ANK2, GPNMB, B4GALT1, TIMP3, GDF10, INHBA, ENPP5, CD44, ARK2N, MYO1E, SLC2A1, PARVA, BBC3, SRP19, PTCRA, SYNE3, HBEGF, LDLR, ANKRD1, CCNA1, GREM1, NQO1, BMP4, CD163, CENPF, LCP1, SFPQ, C1QTNF6, BHLHE41, ABCB6, FSTL1, CYP24A1, MAT2A, CRISP2, BIRC5, CLTB, C4B, CDC42, CTNNB1, ANKH, REEP1, ARID1A, GMPS, CEMIP, CEBPZ, SERPINH1, BCL6, CRISPLD2, CTSK, NFATC3, DLC1, ARHGDIB, ADGRA3, BTG2, FANCL, NLRP5, BHLHE40, CCL25, NDC80, PTP4A3, DLK2, FOXO3, DIXDC1, CHST11, SPRR2F, CCNG2, JAK1, SERPINB1, APBB1IP, EBNA1BP2, C10orf120, CAPN5, DPYSL3, CFLAR, ABI2, EN2, AKAP13, ADK, TP53INP1, CHI3L2, ETS1, CCN2, HSPA5, CD34, ARL14, ADAMTS17, RHOBTB1, ARRB2, FEN1

Column: 41467_2018_7987_MOESM5_ESM.xlsx-Gene-Sets-Unnamed_19
Caption: (Weighted), and Metric for ranking genes (t Test). Values represent the False Discovery Rate (-log**2**)  Supplementary Data 2
Genes (120): PID1, ATP6V1B2, VCAN, EP300, DLGAP5, E2F1, RNF150, PDGFRL, EIF4G3, RGS5, BIRC3, CCN1, ADAMTSL4, DOCK7, CD55, MECOM, CSF2, CD33, EGFR, GNAZ, BMPR2, FGF2, SVEP1, BUB1, ENPP1, DPEP1, OGN, GDF5, THBS1, PDLIM5, F3, CEMIP, HSPH1, ANKRD28, HPCAL1, LY75, KRT19, AHNAK2, MYC, DHX36, HGF, BCKDHB, SLC2A3, SLC12A3, CCL5, CXCL2, C1QA, AOAH, LPXN, MAFB, CCR2, JUN, CDK9, POLE2, ANTXR1, EDN1, CMKLR1, FRZB, CCN5, CDC14A, HES1, ADM, CHST3, ARL6IP1, NAXE, ROR1, MUC2, CD14, IER2, TLE1, SPI1, ENPP2, PENK, NRIP1, ARPC1B, PSMA3, ARSD, GPC4, CCL26, C14orf132, AVPI1, PRR13, TSPAN13, SLC2A13, C1R, MFGE8, GATA2, PCMTD1, NUPR1, TMEM176A, ABCB7, KIF2C, FSCN1, IL3, KCNS3, LOXL2, LIPA, MYO10, AKR1B10, CSF1, CXCL6, DUSP1, DSP, CHD1, CEP55, CDCA8, ABCB9, COL1A1, CREBBP, EIF4G1, DACT1, CAMK2G, CRAT, EFNB1, APLN, CALD1, BCOR, ANLN, CD3E, GREM1

Column: 41467_2018_7987_MOESM5_ESM.xlsx-Gene-Sets-Unnamed_20
Caption: (Weighted), and Metric for ranking genes (t Test). Values represent the False Discovery Rate (-log**2**)  Supplementary Data 2
Genes (122): CCR4, F3, MX1, CDK2, ADGRG6, CST3, NGEF, FOXQ1, PMP22, E2F2, INHBA, ESCO2, GREM2, SERPING1, IER3, DAB2, PEG10, MUC5AC, EMB, ACSL1, S100A11, ESM1, EGFR, BET1L, SLC4A3, CCL27, TNFAIP6, GPR156, ASMTL, IGF1R, SLC2A3, ANXA3, CSF3, CD69, GNA11, CCN2, ARL5C, CYP2A6, ABT1, FERMT1, EPHB1, PLEK, CITED2, BCL6, HTRA2, ACKR3, MMP3, ZCCHC24, BMP1, CDKN1A, GAS2L1, BRI3BP, PHLDA1, BMPR2, PSMA4, TNFRSF11B, CPD, CBX8, CLIC1, ENC1, TMEM176B, CACNA1D, CCDC80, WNT7A, B2M, NYNRIN, SCHIP1, ARMC9, PLEC, UHRF1, SRRT, BTN3A2, ALDH3B2, ARPC2, CSNK1A1, CD1D, RFC3, BUB1B, FN1, HDAC1, HMMR, NLK, ANLN, PCK2, ADSS1, CD48, AP3M2, ESPL1, VSNL1, DCN, MAGEB16, TPP1, C1QB, COL1A1, ACER3, LOX, CXCL8, DOCK8, GPNMB, ADCY6, HLF, PLAU, LRP1, DYNC1H1, S1PR1, GNRHR, C1S, NREP, ARF5, RHOC, MYC, PRRX1, SPON1, GBP7, C1orf162, FLRT2, TMEM86A, DUT, CKS2, DVL1, CCNG1, IFI30

Column: 41467_2018_7987_MOESM5_ESM.xlsx-Gene-Sets-Unnamed_21
Caption: (Weighted), and Metric for ranking genes (t Test). Values represent the False Discovery Rate (-log**2**)  Supplementary Data 2
Genes (121): S1PR3, CTSB, CDH16, CXCL1, FAM111B, ASCC2, BTK, ITGB2, CYSLTR2, PTGES, CLDN4, DVL3, APBB2, FRZB, ASAH1, DST, AFF1, BMPR2, BHLHE40, FGF18, HUWE1, CRABP2, C4BPB, FRMD4B, COL27A1, EMILIN2, AQP1, CAMKK2, CGREF1, SERPINE1, SLC7A7, CD44, LTBP2, MXRA5, TPP1, GSTM3, CDK4, UBE2D2, CNN1, SUGCT, CLCN5, CCN2, SBNO2, LOXL2, GREB1, ROBO3, CADM1, IFIT1, FOXO3, HDAC2, CXCL10, ALPK2, ADM, CXCL5, PRR16, RFC5, SV2B, BIRC3, LRRFIP1, FGF7, TSBP1, CDC20, ARFGAP3, CEACAM1, BMP6, ACSL3, NLRP5, SELENOW, ECT2, OR10D3, KIF11, EZH2, ASPH, PIK3IP1, ACAT2, CCL28, PHEX, PDGFRB, PPARD, PRICKLE2, MYC, ITGB7, PLK4, ELMO1, DPYSL3, LRP2, KAT2B, LRRC15, GLCCI1, CSNK1A1L, MX2, HRC, DUSP5, DDAH1, HHIP, LEF1, CCL2, STAT5A, C19orf33, ARHGAP24, ENPP2, TNC, PBX3, CTSK, MYBL2, PSMA5, DBI, RAI2, CD52, CLEC2B, ASNS, GREM1, DAB2, JUN, FAM89B, AP4E1, E2F3, TMEM158, C1QC, C6orf141, EFCAB9

Column: 41467_2018_7987_MOESM5_ESM.xlsx-Gene-Sets-Unnamed_22
Caption: (Weighted), and Metric for ranking genes (t Test). Values represent the False Discovery Rate (-log**2**)  Supplementary Data 2
Genes (118): CA2, GABRE, PIM1, ASS1, ARHGEF25, KLF10, CADM4, PPP2CA, ENO3, CDKN1C, CORO1A, DNM1, RUNX3, ECEL1, GRK6, C1R, COL4A1, PHLDB2, HAPLN1, CCND3, OAS1, FOXO6, PTGFR, IGFBP2, EDN1, DCTN3, CLOCK, EMP2, RAB31, APOL2, FGF4, MFRP, ETV2, TMEM243, CXCL10, EFNA5, KIF20A, IGF2R, LRP1, APOBEC3G, CD36, POLQ, ASPM, LITAF, CRHR1, AMPH, FAP, IL6R, GFRA2, TM4SF20, KIF18A, CXCL11, CNN2, CALD1, FOXN3, EHF, IGF1R, NDE1, LIF, RUMY2, HES1, TRIB1, DDIT4, KLF5, SERPINB1, BGN, BHMT, CDC25A, E2F7, MAN2B2, AFAP1L1, F2RL1, ELF1, HPGD, CFAP206, BMP7, CFHR2, BPTF, RUBCNL, FEN1, ARL4C, AGPAT3, PRSS23, CD53, ECM2, RHOU, CSNK1E, CCL3, C9, ATP1B3, CDH11, ARSJ, MGP, RDM1, PNRC1, ZNF264, PLAAT1, DUSP1, SNAI1, FST, CXCR5, TAGLN, CXCL2, EMILIN2, RNASEH2A, HSPH1, ACBD3, DCN, CTSA, HMGA2, FARSA, PXDN, PTGIS, CFLAR, LRRN1, CD80, ACSL4, PSMA6

Column: 41467_2018_7987_MOESM5_ESM.xlsx-Gene-Sets-Unnamed_23
Caption: (Weighted), and Metric for ranking genes (t Test). Values represent the False Discovery Rate (-log**2**)  Supplementary Data 2
Genes (118): DST, PTGER4, SULF1, UBE2F, ARHGAP29, C1QTNF6, KIF20A, PIAS1, IGFBP5, FLNC, OAS2, ACSL5, FBXO32, CPQ, CACNG1, ANKRD35, S1PR1, PTGS2, CSF2RA, ZUP1, CALM2, MTMR10, COQ10B, HSP90B1, S1PR3, CHI3L1, CSF2, MAP2K6, CAMK2N1, PTPRU, MELK, LTBP1, CXCL3, DPT, CDK18, ATM, DKK3, ATP6AP1, LTBP2, EPHA2, CCL5, IL1R1, FN1, GRB2, HSD3B1, COL15A1, MAFB, CBS, BLVRB, HOXB3, CXCL2, TIPARP, ABLIM3, PSMA7, ASPA, DDAH1, DUT, COL4A2, SMC2, SGCD, CDKN1C, EPRS1, MMP19, COTL1, CCL4, POSTN, TMEM47, PTGR1, CCNE1, FGF18, HES5, CDC42EP4, SMAD4, CD84, MAF, BMPR2, AFG3L2, C1orf54, CGN, SRF, AGR2, PRC1, FOXM1, ELMO3, CAMK2B, WNT2B, ACD, SLC40A1, CDC25B, ARAP2, ROCK1, DEPP1, DDR2, CHUK, DMRT2, CXCL9, RASGRP1, KLF6, KLF5, CSNK2A1, SCIN, IRS1, FAP, ARSA, CD86, CDH11, SPARC, ETV5, CTSH, FEN1, BPTF, CHI3L2, ASF1B, IGFBP4, FADS3, GBP2, ATG9A, MGST1

Column: 41467_2018_7987_MOESM5_ESM.xlsx-Gene-Sets-Unnamed_24
Caption: (Weighted), and Metric for ranking genes (t Test). Values represent the False Discovery Rate (-log**2**)  Supplementary Data 2
Genes (117): ITGA11, SLC22A23, GGH, CDC25C, NOP58, FMO1, ATP2A2, CSRP1, TDP1, KLK6, CDH24, C1orf198, PSMB1, LPCAT1, HOXB4, FOSL1, IVNS1ABP, CYCS, GRN, ISLR, BRDT, CLIP1, COL8A1, IGFBP7, COL5A1, CSF2RB, VLDLR, LILRB1, JAG1, BMF, ASCC1, IRGM, TMEM63C, C3, CDS1, CBR3, PRR11, B3GALNT1, F13A1, ITGA2, GPNMB, CCL5, KIF22, ITGB4, NDEL1, CD86, ECT2, SERPINE1, TMEM47, BSND, SRRM2, RAB11FIP2, UTP4, TOP2A, CAPN6, GET3, FLNB, CTHRC1, AHNAK2, CDH2, GINS1, C3AR1, AFP, ACSL6, CDH5, SELL, FGF20, MDK, GAS2L3, PXDN, EPHB2, COLEC12, EEF1A2, FGF2, PPBP, DHCR24, KRT18, ACOT7, ANO6, SMAD1, FBLN1, TXNIP, FBLN2, ARSJ, LPP, SNTG2, FGFR1, RASSF7, ATP2C1, MMP9, ATP6V0B, DLGAP5, SULF1, CXCL5, CALU, WNT2B, ARF6, RET, FOXM1, CCNE2, TAB1, CSNK2A2, DPYSL3, FBXO11, SFRP4, CAPN2, DGAT2, WDPCP, EYA1, MAN2B2, TSPYL4, CCNG1, CLEC1B, EGFR, MMP12, CASP2, RBP1

Column: 41467_2018_7987_MOESM5_ESM.xlsx-Gene-Sets-Unnamed_25
Caption: (Weighted), and Metric for ranking genes (t Test). Values represent the False Discovery Rate (-log**2**)  Supplementary Data 2
Genes (111): CAPN3, MATN2, AGPAT3, GPSM2, TAX1BP3, GK, GAS1, ECM2, GINS2, CDKN1C, CSNK2B, RGCC, APOBEC3B, RFC4, RBBP4, KLF10, HOXB6, CAPG, CAPN9, NDC1, EMP2, TRIM34, FCER1G, CREB5, CEP55, GLRX3, CDC45, NUTM1, ASPM, ATP7A, CASP3, DNAJB9, DDX21, CXCL1, LUC7L3, LRP2, TRIB1, ECM1, LMO2, KIF23, TACSTD2, CD8A, ACP1, CSTF3, CEACAM1, PI15, MCM6, GSN, CFD, MPZL2, PLAAT4, SNORC, SMAD2, CSF1, COL1A1, FGD6, C1R, PPARGC1A, NID1, AHR, ATP2B4, ARHGDIA, RASAL2, MFAP2, CCL22, H2BC12L, ATP6V1B2, RND2, CDK4, CREB1, SPP1, SEMA4G, GALK1, BNIP3L, FAM149A, VDR, CSF3, KRT6B, SLC8A1, ASF1B, NFYB, ZCCHC18, ATF5, MET, FST, PLSCR1, FBN1, PTTG1, CAPZA1, CXCL6, CST2, NEBL, JAG2, SVEP1, PSMB10, DTL, MAD2L1, FGF4, ITM2A, ADAM32, SORBS1, FLNA, TLE1, EPHB3, NUCB1, DNM3, NPNT, SDC2, CD83, FAM181B, SOCS2

Column: 41467_2018_7987_MOESM5_ESM.xlsx-Gene-Sets-Unnamed_26
Caption: (Weighted), and Metric for ranking genes (t Test). Values represent the False Discovery Rate (-log**2**)  Supplementary Data 2
Genes (113): FZD7, USP53, DCN, SVEP1, CCL2, ASNS, MMP19, COL1A1, CBLC, SCARA3, CASP3, CH25H, PPP1R14A, CCL7, GGT5, BRD3, CTSC, SEC61A1, KIF24, LOX, N4BP2L1, KAT2A, RACGAP1, H2BC5, CCN2, CTDP1, GTSE1, COL8A1, NOX4, C5orf24, MXD1, F2RL1, ATP6V1F, ATRN, ELL2, AK2, IL5, KIF1B, ARK2N, KLF4, ECH1, EZH2, EPHB4, ATP1B3, CTBP1, FSCN1, CLCN5, COL5A2, HOXB8, NBL1, CX3CL1, HELZ2, FGF9, MCM2, FN1, C3AR1, MELK, AKAP12, PEBP1, TRAF3, BEX5, PHEX, HSD11B2, ACSL3, SOCS3, RAPGEF4, IFI6, GAS1, SEMA5A, CCNA2, TAGLN, THBS3, DUSP1, ATG12, CTBS, CDK7, FBXL7, CMPK2, MATN3, ORM2, KLHL4, PHLDA1, PSMB2, EDNRA, TIMP1, ATRX, CASP1, APOC1, WDHD1, RNF146, INSL6, SMAD3, C1S, AIG1, GNG11, GK2, MMP1, CXCL1, MYH9, CDC6, TMTC1, SVIL, NID2, CFHR1, ETV5, CD34, GINS3, ASPH, SDC2, KIF23, MT2A, IKZF2, WIF1
